Paper: PMC4988748
Source: Rummagene, which extracts columns of genes from supplementary tables. Genes are given as human symbols even where the study used another organism, and not in the table's order.

Column: supp_sbw059_Pouget2015_SupplementaryTable4.xlsx-Table_S3-Supplementary_Table_4_Immune_gene_set_and_number_of_SNPs_representing_each_immune_gene_in_the_full_schizophrenia_GWAS_dataset
Caption: Supplementary Data
Genes (971): A2M, ACKR2, ACKR4, ACTB, ACTG1, ACTN4, ADA, ADAM10, ADAM17, ADAM9, ADAR, ADCY6, ADCY7, AGO1, AICDA, AIM2, AIMP1, AIRE, AKT1, AKT2, AMPH, ANGPT1, ANGPT2, ANXA3, AP1G1, AQP4, ARF6, ARHGAP5, ARHGDIB, ARIH2, ARPC1A, ARPC3, ARPC4, ARPC5, ARRB1, ARRB2, ATG12, ATG5, ATM, AZU1, B2M, BAD, BATF, BATF3, BAX, BCAR1, BCL10, BCL2, BDKRB1, BIRC2, BIRC3, BLMH, BLNK, BMP6, BMPR1A, BST1, BST2, BTLA, C1QA, C1QB, C1QBP, C1QC, C1R, C1S, C3, C3AR1, C4BPA, C4BPB, C5, C5AR1, C6, C7, C8A, C8B, C8G, C9, CADM1, CALCA, CALR, CAMK2G, CAMK4, CANX, CARD11, CARD9, CASP1, CASP10, CASP3, CASP5, CASP8, CASP9, CBFA2T3, CBL, CBLB, CCL1, CCL11, CCL13, CCL14, CCL15, CCL16, CCL17, CCL18, CCL19, CCL2, CCL20, CCL21, CCL22, CCL23, CCL24, CCL25, CCL26, CCL27, CCL28, CCL3, CCL3L1, CCL3L3, CCL4, CCL5, CCL7, CCL8, CCR1, CCR10, CCR2, CCR3, CCR4, CCR5, CCR6, CCR7, CCR8, CCR9, CD14, CD164, CD19, CD1A, CD1B, CD1C, CD1D, CD1E, CD2, CD207, CD22, CD244, CD247, CD27, CD276, CD28, CD33, CD34, CD36, CD37, CD38, CD3D, CD3E, CD3G, CD4, CD40, CD44, CD46, CD47, CD48, CD5, CD55, CD58, CD59, CD7, CD72, CD74, CD79A, CD79B, CD80, CD81, CD83, CD84, CD86, CD8A, CD8B, CD9, CD93, CDC42, CEACAM8, CEBPA, CEBPB, CEBPG, CFD, CFH, CFHR1, CFI, CFL1, CHIA, CHST4, CHUK, CIB1, CIITA, CLCF1, CLEC4M, CLEC6A, CLEC7A, CLU, CMKLR1, CNR2, COL1A1, COL1A2, COLEC12, CORO1A, CR1, CR2, CREB1, CREBBP, CRHR1, CRK, CRKL, CRP, CRTAM, CSF1, CSF1R, CSF2, CSF3, CSF3R, CSK, CTLA4, CTNNB1, CTNND1, CTSB, CTSC, CTSE, CTSF, CTSG, CTSH, CTSK, CTSL, CTSS, CTSW, CX3CL1, CX3CR1, CXADR, CXCL1, CXCL10, CXCL11, CXCL12, CXCL13, CXCL14, CXCL16, CXCL2, CXCL3, CXCL5, CXCL6, CXCL8, CXCL9, CXCR1, CXCR2, CXCR4, CXCR5, CXCR6, CYBA, CYLD, CYP27B1, DCSTAMP, DDOST, DEFA1B, DEFA3, DEFA4, DEFA5, DEFA6, DEFB1, DEFB103B, DEFB118, DEFB127, DEFB4A, DHX58, DLG1, DLL1, DMBT1, DNM1L, DOCK1, DOCK2, DOK2, DPP4, DUSP3, EBI3, EDN2, EDNRB, EGF, EGFR, EGR1, ELMO1, ELP1, EPHA2, EPHB3, EPO, EPOR, ERAP1, ERBB3, EREG, ESAM, ETS1, EZR, F11R, F12, F13A1, F2, F2R, F2RL1, F3, F5, F7, FADD, FAS, FASLG, FCAR, FCER1A, FCER1G, FCER2, FCGR1A, FCGR2A, FCGR2B, FCGR2C, FCGR3A, FCGR3B, FCN1, FGA, FGB, FGF10, FGF2, FGF23, FGF3, FGF6, FGF7, FGF8, FGFR1, FGG, FGR, FKBP1A, FLT1, FLT3, FLT3LG, FLVCR1, FN1, FNIP1, FOS, FOXJ1, FOXO1, FOXO3, FRS2, FYN, FZD5, FZD8, FZD9, GAB2, GAS6, GATA2, GATA3, GBP2, GLI3, GNAI2, GNAI3, GP1BA, GP6, GPI, GPR183, GRAP2, GRB2, GRB7, GRK2, GSK3A, GSK3B, GSN, GZMA, GZMB, HAMP, HAND2, HBEGF, HCK, HDAC5, HELLS, HES1, HHEX, HMOX1, HOXB4, HRAS, HRH2, HSP90AA1, HSP90AB1, HSP90B1, HSPA5, HSPA8, HSPD1, HYAL2, ICAM1, ICAM2, ICOS, ICOSLG, IFI16, IFI27, IFI30, IFI6, IFIH1, IFIT1, IFIT2, IFITM1, IFITM2, IFITM3, IFNA1, IFNA10, IFNA13, IFNA14, IFNA16, IFNA17, IFNA2, IFNA21, IFNA4, IFNA5, IFNA6, IFNA7, IFNA8, IFNAR1, IFNAR2, IFNB1, IFNE, IFNG, IFNGR1, IFNGR2, IFNK, IFNL1, IFNL2, IFNL3, IFNLR1, IFNW1, IGF1R, IGLL1, IGSF6, IKBKB, IKBKE, IL10, IL10RB, IL11, IL11RA, IL12A, IL12B, IL12RB1, IL13, IL15, IL15RA, IL17A, IL17B, IL18, IL18BP, IL18RAP, IL19, IL1A, IL1B, IL1R1, IL1R2, IL1RAP, IL1RN, IL2, IL21R, IL23R, IL27RA, IL2RA, IL3, IL32, IL33, IL33R, IL36A, IL36B, IL36RN, IL37, IL4, IL4R, IL5, IL5RA, IL6, IL6R, IL7, IL7R, INHA, INPP5D, IRAK2, IRAK3, IRAK4, IRF1, IRF2, IRF3, IRF4, IRF5, IRF6, IRF7, IRF8, IRF9, IRS1, IRS2, ISG15, ISG20, ITCH, ITGA1, ITGA2, ITGA2B, ITGA3, ITGA4, ITGA5, ITGA6, ITGAL, ITGAM, ITGAV, ITGB1, ITGB2, ITGB3, ITGB7, ITK, JAG1, JAG2, JAK1, JAK2, JAK3, JAM2, JAM3, JCHAIN, JUN, KAT8, KDR, KIF2A, KIFAP3, KIR2DL1, KIR2DL3, KIR2DS4, KIR3DL1, KIT, KITLG, KL, KLF4, KLRC2, KLRK1, KMT2E, KNG1, KRAS, KRT1, LAT, LAT2, LAX1, LBP, LCK, LCN2, LCP1, LCP2, LGALS3, LGMN, LIG4, LILRB1, LILRB3, LIMK1, LRP5, LTBR, LY86, LY96, LYL1, LYN, LYST, MADCAM1, MALT1, MAP2K1, MAP2K2, MAP2K3, MAP2K4, MAP2K7, MAP3K1, MAP3K14, MAP3K7, MAP3K8, MAPK1, MAPK10, MAPK11, MAPK14, MAPK3, MAPK7, MAPK8, MAPK9, MAPKAP1, MAPKAPK2, MAPKAPK3, MARCO, MASP1, MASP2, MAVS, MBL2, MED1, MEFV, MERTK, MLF1, MLH1, MLST8, MME, MMP1, MMP9, MNDA, MR1, MS4A1, MS4A2, MSH2, MSH6, MTOR, MX1, MYD88, MYH9, MYO10, NBEAL2, NCF1, NCF2, NCF4, NCK1, NCK2, NCKAP1L, NCR1, NCR2, NFAM1, NFAT5, NFATC1, NFATC2, NFATC3, NFATC4, NFIL3, NFKB1, NFKB2, NFKBIA, NFKBIB, NHEJ1, NKX2-5, NLRC4, NLRP1, NLRP10, NLRP3, NLRX1, NOD1, NOD2, NOS2, NOTCH1, NR4A1, NRAS, NRG4, OAS1, OAS2, OAS3, OASL, OCLN, OCSTAMP, OLR1, P2RX7, PAG1, PAK1, PAK2, PANX1, PARP1, PCBP2, PDCD1, PDCD1LG2, PDE4D, PDGFB, PDGFRA, PDGFRB, PDIA3, PDPK1, PECAM1, PELI1, PF4, PGLYRP1, PGLYRP2, PGLYRP3, PGLYRP4, PHLPP1, PIGR, PIK3AP1, PIK3C3, PIK3CA, PIK3CB, PIK3CD, PIK3CG, PIK3R1, PIK3R2, PIK3R5, PIN1, PIP5K1A, PIP5K1C, PITX2, PLA2G10, PLA2G1B, PLA2G2A, PLA2G4A, PLA2G5, PLA2G6, PLAT, PLAU, PLAUR, PLCB1, PLCG1, PLCG2, PLD1, PLD2, PLG, PLSCR1, PMAIP1, PML, PMS2, POLR1C, POLR1D, POLR3A, POLR3B, POLR3C, POLR3D, POLR3E, POLR3F, POLR3G, POLR3GL, POLR3H, POLR3K, PPARG, PPBP, PPIA, PPP3CA, PPP3CB, PPP3R1, PRDX3, PRELID1, PREX1, PRF1, PRG3, PRKACA, PRKAR1B, PRKCA, PRKCB, PRKCD, PRKCE, PRKCG, PRKCQ, PRKCZ, PRKDC, PROC, PROS1, PRTN3, PSMB1, PSMB10, PSMB11, PSMB5, PSMD1, PSMD2, PSMD4, PSME1, PSME2, PSME3, PSTPIP1, PTGDR2, PTGER4, PTK2, PTK2B, PTPN1, PTPN11, PTPN22, PTPN6, PTPRC, PTPRO, PTX3, PXN, PYCARD, PYDC1, RAB10, RAB27A, RAB32, RAB35, RAB3B, RAB3C, RAB4A, RAB5B, RAB6A, RAB7A, RAB8B, RAC1, RAC2, RAC3, RACGAP1, RAET1E, RAET1G, RAF1, RAG1, RAG2, RAP1A, RAPGEF3, RASGRP1, RASGRP2, RASGRP4, REG3G, RELA, RFX1, RGCC, RHOA, RHOH, RICTOR, RIGI, RIPK1, RIPK2, RIPK3, RNASEL, RNF125, RNF8, ROCK1, ROCK2, RORA, RPL13A, RPS6KA5, RPS6KB2, RSAD2, RUNX1, S100A12, S100A14, S100A7, S100A8, S100A9, S1PR1, SAA1, SBDS, SBNO2, SCARB1, SCG2, SECTM1, SELE, SELL, SELPLG, SEMA4D, SERPINA1, SERPINB9, SERPINE1, SERPINF2, SERPING1, SFRP1, SFTPD, SH2D1B, SHC1, SHH, SIPA1, SIRPA, SIRPG, SIVA1, SIX1, SLA2, SLAMF7, SLC11A1, SLC7A9, SMAD3, SMAD6, SNCA, SNRK, SNX27, SOCS3, SOD1, SOS1, SOX4, SPACA3, SPHK1, SPHK2, SPN, SPP1, SRC, STAT1, STAT2, STAT3, STAT5B, STAT6, STING1, SYK, TAB1, TAB2, TAL1, TANK, TBK1, TBX21, TCF21, TCF7, TEC, TEK, TET2, TGFB1, TGFB2, TGFBR1, TGFBR3, THBD, THBS1, THEMIS, THOC5, THPO, THY1, TIAM1, TICAM1, TICAM2, TIRAP, TLR1, TLR10, TLR2, TLR3, TLR4, TLR5, TLR6, TLR9, TNFAIP3, TNFRSF10A, TNFRSF10B, TNFRSF11A, TNFRSF13B, TNFRSF13C, TNFRSF14, TNFRSF17, TNFRSF21, TNFRSF4, TNFSF10, TNFSF13, TNFSF13B, TNFSF14, TNFSF18, TNFSF4, TNIP2, TOLLIP, TPP2, TRADD, TRAF2, TRAF3, TRAF6, TRAT1, TREM1, TREM2, TREML2, TREX1, TRIM11, TRIM13, TRIM21, TRIM25, TRIM28, TRIM32, TRIM5, TRIM56, TRIM62, TRIM8, TRPM4, TUBB4B, TXK, TXNIP, TYK2, TYROBP, UBE2L6, UBE2N, ULBP1, ULBP2, ULBP3, UMOD, USP18, VASP, VAV1, VAV2, VAV3, VCAM1, VCL, VNN1, VWF, WASF2, WASL, WNT5A, XCL1, XCR1, XRCC5, YES1, ZAP70, ZBP1, ZBTB16, ZC3H8, ZFP36L2, ZFPM1, ZP3
